Source: Rummagene, which extracts columns of genes from supplementary tables. Genes are given as human symbols even where the study used another organism, and not in the table's order.

Genes (25): ADM5, C6orf58, CAPN9, CCDC80, CDK5RAP2, CELSR3, CEP164, CROCC, DHX38, FAT1, GFAP, KIF26A, KMT2C, LRP5, LRRC49, MAP3K1, MIDEAS, MON2, NPHS1, POLR2A, PRPF8, SEC14L1, TACC2, TG, ZNF567
Column: pone.0178169.s006.xlsx-S3A_Table_non-syn_SNVs-Unnamed_14
Caption: (also see Table 1 and S2 Table) and total number of SNVs and indels (**S3 Table**)  SNVs and indels calls.(XLSX)  Click here for additional data file

Paper: PMC5439955
